Paper: PMC10013202 (part 1 of 3)
Source: Rummagene, which extracts columns of genes from supplementary tables. Genes are given as human symbols even where the study used another organism, and not in the table's order.

Column: crc-22-0397-s02.xlsx-Hypermethylated_DDCSvCS_IDHmut-SigGenesInSet
Caption: with pathways in G2–M checkpoint, E2F and MYC targets, and inflammatory/cytokine responses (Fig. 7B; **Supplementary Table S1**)  Gene set enrichment analysis  Click here for additional data file
Genes (9): ABCC5 ABCF2 BCL2L11 COX17 DNM1L G3BP1 PREB SMC4 TROAP

Column: crc-22-0397-s02.xlsx-Hypermethylated_DDCSvCS_IDHmut-Unnamed_6
Caption: with pathways in G2–M checkpoint, E2F and MYC targets, and inflammatory/cytokine responses (Fig. 7B; **Supplementary Table S1**)  Gene set enrichment analysis  Click here for additional data file
Genes (10): ACTR3 ALYREF CDH13 CHAF1A LRPPRC PDIA6 RAD50 SCAMP3 SMC4 TRIM28

Column: crc-22-0397-s02.xlsx-Hypermethylated_DDCSvCS_IDHmut-Unnamed_7
Caption: with pathways in G2–M checkpoint, E2F and MYC targets, and inflammatory/cytokine responses (Fig. 7B; **Supplementary Table S1**)  Gene set enrichment analysis  Click here for additional data file
Genes (10): ACTR2 ADAM10 CDK2 CDK4 CEBPB EIF1B LRPPRC SMC4 TCIRG1 TOB1

Column: crc-22-0397-s02.xlsx-Hypermethylated_DDCSvCS_IDHmut-Unnamed_8
Caption: with pathways in G2–M checkpoint, E2F and MYC targets, and inflammatory/cytokine responses (Fig. 7B; **Supplementary Table S1**)  Gene set enrichment analysis  Click here for additional data file
Genes (10): BET1 CCNO CDK4 CDKN2A DDX39A FARP1 G3BP1 HYOU1 NAMPT TIMM17A

Column: crc-22-0397-s02.xlsx-Hypermethylated_DDCSvCS_IDHmut-Unnamed_9
Caption: with pathways in G2–M checkpoint, E2F and MYC targets, and inflammatory/cytokine responses (Fig. 7B; **Supplementary Table S1**)  Gene set enrichment analysis  Click here for additional data file
Genes (10): ACAA2 ARFGEF2 CDK4 CEBPG NDRG1 POLR3C POP7 PSMD14 PSME3 WASF2

Column: crc-22-0397-s02.xlsx-Hypermethylated_DDCSvCS_IDHmut-Unnamed_10
Caption: with pathways in G2–M checkpoint, E2F and MYC targets, and inflammatory/cytokine responses (Fig. 7B; **Supplementary Table S1**)  Gene set enrichment analysis  Click here for additional data file
Genes (9): ARFGEF1 ATP5PD CDKN1B DDX39A HNRNPR NET1 PAIP1 POLD3 RACK1

Column: crc-22-0397-s02.xlsx-Hypermethylated_DDCSvCS_IDHmut-Unnamed_11
Caption: with pathways in G2–M checkpoint, E2F and MYC targets, and inflammatory/cytokine responses (Fig. 7B; **Supplementary Table S1**)  Gene set enrichment analysis  Click here for additional data file
Genes (10): ATP5MG BAIAP2 CDKN1B KATNB1 POP4 PSMD14 SF3A1 SF3A3 STAG1 YKT6

Column: crc-22-0397-s02.xlsx-Hypermethylated_DDCSvCS_IDHmut-Unnamed_12
Caption: with pathways in G2–M checkpoint, E2F and MYC targets, and inflammatory/cytokine responses (Fig. 7B; **Supplementary Table S1**)  Gene set enrichment analysis  Click here for additional data file
Genes (9): CDKN2A MTHFD2 MTX2 NDC80 PROCR RACK1 STAG1 TMED2 TOMM40

Column: crc-22-0397-s02.xlsx-Hypermethylated_DDCSvCS_IDHmut-Unnamed_13
Caption: with pathways in G2–M checkpoint, E2F and MYC targets, and inflammatory/cytokine responses (Fig. 7B; **Supplementary Table S1**)  Gene set enrichment analysis  Click here for additional data file
Genes (10): CDKN2C CLP1 MRPS30 POLR3G SLC19A2 SYNCRIP TMED10 TRAIP TUBGCP3 YIF1A

Column: crc-22-0397-s02.xlsx-Hypermethylated_DDCSvCS_IDHmut-Unnamed_14
Caption: with pathways in G2–M checkpoint, E2F and MYC targets, and inflammatory/cytokine responses (Fig. 7B; **Supplementary Table S1**)  Gene set enrichment analysis  Click here for additional data file
Genes (10): ADRM1 ARFGEF1 CCT7 CDKN2C CDKN3 MXD4 PDIA5 PRDX3 RER1 YKT6

Column: crc-22-0397-s02.xlsx-Hypermethylated_DDCSvCS_IDHmut-Unnamed_15
Caption: with pathways in G2–M checkpoint, E2F and MYC targets, and inflammatory/cytokine responses (Fig. 7B; **Supplementary Table S1**)  Gene set enrichment analysis  Click here for additional data file
Genes (10): AFG3L2 CCT4 CDKN3 HEXIM1 KDELR3 MTHFD2 NUDT21 PDLIM5 TACC3 VPS45

Column: crc-22-0397-s02.xlsx-Hypermethylated_DDCSvCS_IDHmut-Unnamed_16
Caption: with pathways in G2–M checkpoint, E2F and MYC targets, and inflammatory/cytokine responses (Fig. 7B; **Supplementary Table S1**)  Gene set enrichment analysis  Click here for additional data file
Genes (10): ADCY6 CCT2 CENPE COPE MLLT11 NDC80 SYNCRIP TXNIP UQCR11 XPOT

Column: crc-22-0397-s02.xlsx-Hypermethylated_DDCSvCS_IDHmut-Unnamed_17
Caption: with pathways in G2–M checkpoint, E2F and MYC targets, and inflammatory/cytokine responses (Fig. 7B; **Supplementary Table S1**)  Gene set enrichment analysis  Click here for additional data file
Genes (10): AP2M1 CGRRF1 CKS1B ERCC8 IMMT IPO7 PRMT5 PTGES3 SEPTIN9 STIP1

Column: crc-22-0397-s02.xlsx-Hypermethylated_DDCSvCS_IDHmut-Unnamed_18
Caption: with pathways in G2–M checkpoint, E2F and MYC targets, and inflammatory/cytokine responses (Fig. 7B; **Supplementary Table S1**)  Gene set enrichment analysis  Click here for additional data file
Genes (10): AP2S1 CANT1 DCTN1 IMMT PHB2 PLK2 RBM14 RNASEH2A TUBGCP2 TXNL4A

Column: crc-22-0397-s02.xlsx-Hypermethylated_DDCSvCS_IDHmut-Unnamed_19
Caption: with pathways in G2–M checkpoint, E2F and MYC targets, and inflammatory/cytokine responses (Fig. 7B; **Supplementary Table S1**)  Gene set enrichment analysis  Click here for additional data file
Genes (10): AP3S1 BLCAP CMPK2 CORO1A COX4I1 DDX10 PAICS RALBP1 RNPS1 TACC3

Column: crc-22-0397-s02.xlsx-Hypermethylated_DDCSvCS_IDHmut-Unnamed_20
Caption: with pathways in G2–M checkpoint, E2F and MYC targets, and inflammatory/cytokine responses (Fig. 7B; **Supplementary Table S1**)  Gene set enrichment analysis  Click here for additional data file
Genes (10): CLCN3 COX5B CSTF3 DCP2 EGLN3 KIF2C PRDX3 SPAG5 SYNCRIP TRAFD1

Column: crc-22-0397-s02.xlsx-Hypermethylated_DDCSvCS_IDHmut-Unnamed_21
Caption: with pathways in G2–M checkpoint, E2F and MYC targets, and inflammatory/cytokine responses (Fig. 7B; **Supplementary Table S1**)  Gene set enrichment analysis  Click here for additional data file
Genes (10): CENPA CENPE CLN5 COX6A1 EEF2 KPTN PDAP1 PLK3 VPS37D YWHAQ

Column: crc-22-0397-s02.xlsx-Hypermethylated_DDCSvCS_IDHmut-Unnamed_22
Caption: with pathways in G2–M checkpoint, E2F and MYC targets, and inflammatory/cytokine responses (Fig. 7B; **Supplementary Table S1**)  Gene set enrichment analysis  Click here for additional data file
Genes (10): CDC42EP1 CLTA COX6B1 DAD1 EIF2S1 NIBAN1 PWP1 RAD51AP1 RNF19B SMC2

Column: crc-22-0397-s02.xlsx-Hypermethylated_DDCSvCS_IDHmut-Unnamed_23
Caption: with pathways in G2–M checkpoint, E2F and MYC targets, and inflammatory/cytokine responses (Fig. 7B; **Supplementary Table S1**)  Gene set enrichment analysis  Click here for additional data file
Genes (10): ADD3 CENPE CEP250 CLTC COX7C CTCF CTSD DDB1 EIF4A1 XPOT

Column: crc-22-0397-s02.xlsx-Hypermethylated_DDCSvCS_IDHmut-Unnamed_24
Caption: with pathways in G2–M checkpoint, E2F and MYC targets, and inflammatory/cytokine responses (Fig. 7B; **Supplementary Table S1**)  Gene set enrichment analysis  Click here for additional data file
Genes (10): AKAP13 COPB1 COX8A CTCF DGKA EIF4A2 GSDME PHB2 POLD3 STARD4

Column: crc-22-0397-s02.xlsx-Hypermethylated_DDCSvCS_IDHmut-Unnamed_25
Caption: with pathways in G2–M checkpoint, E2F and MYC targets, and inflammatory/cytokine responses (Fig. 7B; **Supplementary Table S1**)  Gene set enrichment analysis  Click here for additional data file
Genes (10): AP1G1 CBX3 COX10 CTH DUT EIF4E GADD45A PLK4 POLQ SYNPO

Column: crc-22-0397-s02.xlsx-Hypermethylated_DDCSvCS_IDHmut-Unnamed_26
Caption: with pathways in G2–M checkpoint, E2F and MYC targets, and inflammatory/cytokine responses (Fig. 7B; **Supplementary Table S1**)  Gene set enrichment analysis  Click here for additional data file
Genes (10): ABCA1 AGO4 AP3S1 CNTROB COX11 CYP51A1 DDIT3 EIF4EBP1 MTHFD2 PLK4

Column: crc-22-0397-s02.xlsx-Hypermethylated_DDCSvCS_IDHmut-Unnamed_27
Caption: with pathways in G2–M checkpoint, E2F and MYC targets, and inflammatory/cytokine responses (Fig. 7B; **Supplementary Table S1**)  Gene set enrichment analysis  Click here for additional data file
Genes (10): ABAT AK1 ARL8A CLNS1A COG2 COX15 DDIT3 EIF4G1 KIF2C NUP50

Column: crc-22-0397-s02.xlsx-Hypermethylated_DDCSvCS_IDHmut-Unnamed_28
Caption: with pathways in G2–M checkpoint, E2F and MYC targets, and inflammatory/cytokine responses (Fig. 7B; **Supplementary Table S1**)  Gene set enrichment analysis  Click here for additional data file
Genes (10): CPT1A CTPS1 DHCR7 DYNLL2 ERCC2 ERN1 HBEGF NUDT21 SEC31A SRSF10

Column: crc-22-0397-s02.xlsx-Hypermethylated_DDCSvCS_IDHmut-Unnamed_29
Caption: with pathways in G2–M checkpoint, E2F and MYC targets, and inflammatory/cytokine responses (Fig. 7B; **Supplementary Table S1**)  Gene set enrichment analysis  Click here for additional data file
Genes (10): CHEK1 CS CSNK1D DBF4 DHCR24 DHX15 EPHA2 ERCC3 MON2 SEC31A

Column: crc-22-0397-s02.xlsx-Hypermethylated_DDCSvCS_IDHmut-Unnamed_30
Caption: with pathways in G2–M checkpoint, E2F and MYC targets, and inflammatory/cytokine responses (Fig. 7B; **Supplementary Table S1**)  Gene set enrichment analysis  Click here for additional data file
Genes (10): AK1 ATF6 CBX1 CIT DHFR DUT ECI1 ERCC4 KIF1B SASS6

Column: crc-22-0397-s02.xlsx-Hypermethylated_DDCSvCS_IDHmut-Unnamed_31
Caption: with pathways in G2–M checkpoint, E2F and MYC targets, and inflammatory/cytokine responses (Fig. 7B; **Supplementary Table S1**)  Gene set enrichment analysis  Click here for additional data file
Genes (10): CHEK2 DECR1 DLG1 EEF1B2 ENO1 ERCC5 EXOSC2 KIF2C STOM STX12

Column: crc-22-0397-s02.xlsx-Hypermethylated_DDCSvCS_IDHmut-Unnamed_32
Caption: with pathways in G2–M checkpoint, E2F and MYC targets, and inflammatory/cytokine responses (Fig. 7B; **Supplementary Table S1**)  Gene set enrichment analysis  Click here for additional data file
Genes (10): AK4 CYB5R3 DYNC1H1 EIF2S1 ERCC5 EXOSC8 FEN1 GALC SEC11A TENT4A

Column: crc-22-0397-s02.xlsx-Hypermethylated_DDCSvCS_IDHmut-Unnamed_33
Caption: with pathways in G2–M checkpoint, E2F and MYC targets, and inflammatory/cytokine responses (Fig. 7B; **Supplementary Table S1**)  Gene set enrichment analysis  Click here for additional data file
Genes (10): CKS1B DLAT DOCK2 EIF4A1 EPRS1 F2R MTREX NCBP2 SGMS1 UBE2C

Column: crc-22-0397-s02.xlsx-Hypermethylated_DDCSvCS_IDHmut-Unnamed_34
Caption: with pathways in G2–M checkpoint, E2F and MYC targets, and inflammatory/cytokine responses (Fig. 7B; **Supplementary Table S1**)  Gene set enrichment analysis  Click here for additional data file
Genes (10): ACSL3 ARFGAP3 ARL6IP1 CHEK1 CKS2 CTTN DLST EDC4 EIF4E FDXR

Column: crc-22-0397-s02.xlsx-Hypermethylated_DDCSvCS_IDHmut-Unnamed_35
Caption: with pathways in G2–M checkpoint, E2F and MYC targets, and inflammatory/cytokine responses (Fig. 7B; **Supplementary Table S1**)  Gene set enrichment analysis  Click here for additional data file
Genes (10): ARFIP1 CSE1L EIF4G2 EPB41 ETFA FDXR FOXN3 FUS HSPA4L POLA2

Column: crc-22-0397-s02.xlsx-Hypermethylated_DDCSvCS_IDHmut-Unnamed_36
Caption: with pathways in G2–M checkpoint, E2F and MYC targets, and inflammatory/cytokine responses (Fig. 7B; **Supplementary Table S1**)  Gene set enrichment analysis  Click here for additional data file
Genes (10): ALDOA CKS1B EPB41L2 EPRS1 ETFB GNAS KIF18B LSM4 MPC2 ZNF365

Column: crc-22-0397-s02.xlsx-Hypermethylated_DDCSvCS_IDHmut-Unnamed_37
Caption: with pathways in G2–M checkpoint, E2F and MYC targets, and inflammatory/cytokine responses (Fig. 7B; **Supplementary Table S1**)  Gene set enrichment analysis  Click here for additional data file
Genes (10): ALAS1 CKS2 ERH FKBP2 FOXO3 GOLGA4 KIFAP3 NELFB SERP1 SPC24

Column: crc-22-0397-s02.xlsx-Hypermethylated_DDCSvCS_IDHmut-Unnamed_38
Caption: with pathways in G2–M checkpoint, E2F and MYC targets, and inflammatory/cytokine responses (Fig. 7B; **Supplementary Table S1**)  Gene set enrichment analysis  Click here for additional data file
Genes (10): CTPS1 ETFDH GGA2 HNRNPA3 IGF2R LSM1 MAPK14 POLL RAB3GAP1 SLC35D1

Column: crc-22-0397-s02.xlsx-Hypermethylated_DDCSvCS_IDHmut-Unnamed_39
Caption: with pathways in G2–M checkpoint, E2F and MYC targets, and inflammatory/cytokine responses (Fig. 7B; **Supplementary Table S1**)  Gene set enrichment analysis  Click here for additional data file
Genes (10): ARCN1 DCK DR1 FDX1 KIF13B NCBP2 NUP205 SPCS1 TPX2 ZNF707

Column: crc-22-0397-s02.xlsx-Hypermethylated_DDCSvCS_IDHmut-Unnamed_40
Caption: with pathways in G2–M checkpoint, E2F and MYC targets, and inflammatory/cytokine responses (Fig. 7B; **Supplementary Table S1**)  Gene set enrichment analysis  Click here for additional data file
Genes (10): ARF1 CCT5 CEP131 DNMT1 E2F2 ERO1A FH GPX4 RRP8 SEC11A

Column: crc-22-0397-s02.xlsx-Hypermethylated_DDCSvCS_IDHmut-Unnamed_41
Caption: with pathways in G2–M checkpoint, E2F and MYC targets, and inflammatory/cytokine responses (Fig. 7B; **Supplementary Table S1**)  Gene set enrichment analysis  Click here for additional data file
Genes (10): CXXC1 DUT E2F3 EXOSC7 GTF2A2 ISCU LMAN1 PMPCA SDF2L1 STK38L

Column: crc-22-0397-s02.xlsx-Hypermethylated_DDCSvCS_IDHmut-Unnamed_42
Caption: with pathways in G2–M checkpoint, E2F and MYC targets, and inflammatory/cytokine responses (Fig. 7B; **Supplementary Table S1**)  Gene set enrichment analysis  Click here for additional data file
Genes (10): ATP1A1 E2F4 EIF2S1 FAM120A FOS GTF2B HSPA5 ISCU PALLD PITPNB

Column: crc-22-0397-s02.xlsx-Hypermethylated_DDCSvCS_IDHmut-Unnamed_43
Caption: with pathways in G2–M checkpoint, E2F and MYC targets, and inflammatory/cytokine responses (Fig. 7B; **Supplementary Table S1**)  Gene set enrichment analysis  Click here for additional data file
Genes (10): EFNA5 GTF2F1 HSPA9 KIF1B NNT PHLDA3 RAB14 SF3B3 SLC37A4 WDR90

Column: crc-22-0397-s02.xlsx-Hypermethylated_DDCSvCS_IDHmut-Unnamed_44
Caption: with pathways in G2–M checkpoint, E2F and MYC targets, and inflammatory/cytokine responses (Fig. 7B; **Supplementary Table S1**)  Gene set enrichment analysis  Click here for additional data file
Genes (10): ATP6V1H EWSR1 FLNB FXN GAPDH GTF2H1 IARS1 PLXNB2 TUBB XRCC6

Column: crc-22-0397-s02.xlsx-Hypermethylated_DDCSvCS_IDHmut-Unnamed_45
Caption: with pathways in G2–M checkpoint, E2F and MYC targets, and inflammatory/cytokine responses (Fig. 7B; **Supplementary Table S1**)  Gene set enrichment analysis  Click here for additional data file
Genes (9): ALOX15B ATG4B ERGIC3 EZH2 GTF2H3 KIF5B PHGDH PRPF31 TIMM10

Column: crc-22-0397-s02.xlsx-Hypermethylated_DDCSvCS_IDHmut-Unnamed_46
Caption: with pathways in G2–M checkpoint, E2F and MYC targets, and inflammatory/cytokine responses (Fig. 7B; **Supplementary Table S1**)  Gene set enrichment analysis  Click here for additional data file
Genes (10): CLASP1 DNAJB9 FANCC FUCA1 GBE1 GUK1 PDS5B PPT1 SERBP1 TIMM9

Column: crc-22-0397-s02.xlsx-Hypermethylated_DDCSvCS_IDHmut-Unnamed_47
Caption: with pathways in G2–M checkpoint, E2F and MYC targets, and inflammatory/cytokine responses (Fig. 7B; **Supplementary Table S1**)  Gene set enrichment analysis  Click here for additional data file
Genes (10): ARHGEF12 ASNS ATF5 MAPK1 NUFIP1 NUP205 RPL36 RSL1D1 SAC3D1 TIMM8B

Column: crc-22-0397-s02.xlsx-Hypermethylated_DDCSvCS_IDHmut-Unnamed_48
Caption: with pathways in G2–M checkpoint, E2F and MYC targets, and inflammatory/cytokine responses (Fig. 7B; **Supplementary Table S1**)  Gene set enrichment analysis  Click here for additional data file
Genes (10): ATF3 CACYBP CBX5 CDC42EP4 GNL3 RAB22A RCHY1 SEC61A1 TPX2 UQCRQ

Column: crc-22-0397-s02.xlsx-Hypermethylated_DDCSvCS_IDHmut-Unnamed_49
Caption: with pathways in G2–M checkpoint, E2F and MYC targets, and inflammatory/cytokine responses (Fig. 7B; **Supplementary Table S1**)  Gene set enrichment analysis  Click here for additional data file
Genes (10): ATF4 CD2AP HTRA2 NT5C ORC6 PABPC1 PDS5B PITPNC1 RAB2A SERP1

Column: crc-22-0397-s02.xlsx-Hypermethylated_DDCSvCS_IDHmut-Unnamed_50
Caption: with pathways in G2–M checkpoint, E2F and MYC targets, and inflammatory/cytokine responses (Fig. 7B; **Supplementary Table S1**)  Gene set enrichment analysis  Click here for additional data file
Genes (10): FAM162A GLO1 GLUD1 NFYA ORC6 POLA2 POLR1H RAB5A RABGAP1 TMEM97

Column: crc-22-0397-s02.xlsx-Hypermethylated_DDCSvCS_IDHmut-Unnamed_51
Caption: with pathways in G2–M checkpoint, E2F and MYC targets, and inflammatory/cytokine responses (Fig. 7B; **Supplementary Table S1**)  Gene set enrichment analysis  Click here for additional data file
Genes (9): APRT ARFIP2 BNIP3 GLS2 GOT1 GOT2 MMS22L NFYB POLA2

Column: crc-22-0397-s02.xlsx-Hypermethylated_DDCSvCS_IDHmut-Unnamed_52
Caption: with pathways in G2–M checkpoint, E2F and MYC targets, and inflammatory/cytokine responses (Fig. 7B; **Supplementary Table S1**)  Gene set enrichment analysis  Click here for additional data file
Genes (9): ABL1 CNOT2 GPX4 IMPDH2 MRPS18B SESN1 SNX2 TBK1 XRCC6

Column: crc-22-0397-s02.xlsx-Hypermethylated_DDCSvCS_IDHmut-Unnamed_53
Caption: with pathways in G2–M checkpoint, E2F and MYC targets, and inflammatory/cytokine responses (Fig. 7B; **Supplementary Table S1**)  Gene set enrichment analysis  Click here for additional data file
Genes (10): AMD1 CNOT4 GM2A GSK3B H2AZ1 ITPA MRPL15 RICTOR SOD1 UBE2S

Column: crc-22-0397-s02.xlsx-Hypermethylated_DDCSvCS_IDHmut-Unnamed_54
Caption: with pathways in G2–M checkpoint, E2F and MYC targets, and inflammatory/cytokine responses (Fig. 7B; **Supplementary Table S1**)  Gene set enrichment analysis  Click here for additional data file
Genes (9): ATAD2 BCAM FBXO5 GSR HDGF MKNK2 NPM1 STAM UQCR10

Column: crc-22-0397-s02.xlsx-Hypermethylated_DDCSvCS_IDHmut-Unnamed_55
Caption: with pathways in G2–M checkpoint, E2F and MYC targets, and inflammatory/cytokine responses (Fig. 7B; **Supplementary Table S1**)  Gene set enrichment analysis  Click here for additional data file
Genes (10): ACAA1 BIN1 GEMIN4 GTF2H1 HNRNPA1 SEC61A1 SMAD5 TMX1 UBE2S UBE2T

Column: crc-22-0397-s02.xlsx-Hypermethylated_DDCSvCS_IDHmut-Unnamed_56
Caption: with pathways in G2–M checkpoint, E2F and MYC targets, and inflammatory/cytokine responses (Fig. 7B; **Supplementary Table S1**)  Gene set enrichment analysis  Click here for additional data file
Genes (9): ABR ANP32E ERO1A HADHA HNRNPA2B1 MPG PARN RACGAP1 SERTAD3

Column: crc-22-0397-s02.xlsx-Hypermethylated_DDCSvCS_IDHmut-Unnamed_57
Caption: with pathways in G2–M checkpoint, E2F and MYC targets, and inflammatory/cytokine responses (Fig. 7B; **Supplementary Table S1**)  Gene set enrichment analysis  Click here for additional data file
Genes (10): EXOSC1 HADHB HK2 HNRNPC NFX1 OSGIN1 PSMC3IP RACGAP1 STX7 TNPO2

Column: crc-22-0397-s02.xlsx-Hypermethylated_DDCSvCS_IDHmut-Unnamed_58
Caption: with pathways in G2–M checkpoint, E2F and MYC targets, and inflammatory/cytokine responses (Fig. 7B; **Supplementary Table S1**)  Gene set enrichment analysis  Click here for additional data file
Genes (10): ACACA AP3B1 DONSON EXOSC9 H1-2 H2AZ1 HNRNPD HSPA9 NME1 SAC3D1

Column: crc-22-0397-s02.xlsx-Hypermethylated_DDCSvCS_IDHmut-Unnamed_59
Caption: with pathways in G2–M checkpoint, E2F and MYC targets, and inflammatory/cytokine responses (Fig. 7B; **Supplementary Table S1**)  Gene set enrichment analysis  Click here for additional data file
Genes (10): ACADM APC CAV2 DNTTIP2 EXOSC10 H2AZ1 HIF1A HMBS HNRNPU NME3

Column: crc-22-0397-s02.xlsx-Hypermethylated_DDCSvCS_IDHmut-Unnamed_60
Caption: with pathways in G2–M checkpoint, E2F and MYC targets, and inflammatory/cytokine responses (Fig. 7B; **Supplementary Table S1**)  Gene set enrichment analysis  Click here for additional data file
Genes (10): APEX1 BIRC5 EXOSC4 HELLS HMGCR HMGN2 IDH1 PNP TAX1BP3 USO1

Column: crc-22-0397-s02.xlsx-Hypermethylated_DDCSvCS_IDHmut-Unnamed_61
Caption: with pathways in G2–M checkpoint, E2F and MYC targets, and inflammatory/cytokine responses (Fig. 7B; **Supplementary Table S1**)  Gene set enrichment analysis  Click here for additional data file
Genes (10): DDIT4 HINT1 HMGB2 HMGCS1 HMMR HSPD1 IDH2 INCENP POLR1D VAMP4

Column: crc-22-0397-s02.xlsx-Hypermethylated_DDCSvCS_IDHmut-Unnamed_62
Caption: with pathways in G2–M checkpoint, E2F and MYC targets, and inflammatory/cytokine responses (Fig. 7B; **Supplementary Table S1**)  Gene set enrichment analysis  Click here for additional data file
Genes (10): FKBP14 HMMR HMOX1 HNRNPD HSPA4 HSPE1 IDH3A KIF3C PCNA STX16

Column: crc-22-0397-s02.xlsx-Hypermethylated_DDCSvCS_IDHmut-Unnamed_63
Caption: with pathways in G2–M checkpoint, E2F and MYC targets, and inflammatory/cytokine responses (Fig. 7B; **Supplementary Table S1**)  Gene set enrichment analysis  Click here for additional data file
Genes (10): APAF1 HNRNPD HNRNPU HSPA5 IARS1 IDH3B KIF5B SNAP23 VPS28 WIPI1

Column: crc-22-0397-s02.xlsx-Hypermethylated_DDCSvCS_IDHmut-Unnamed_64
Caption: with pathways in G2–M checkpoint, E2F and MYC targets, and inflammatory/cytokine responses (Fig. 7B; **Supplementary Table S1**)  Gene set enrichment analysis  Click here for additional data file
Genes (10): ACADSB ARF6 BIRC5 DCTN4 HOXC10 HSPA9 IFRD1 IMP3 NAPG PRMT2

Column: crc-22-0397-s02.xlsx-Hypermethylated_DDCSvCS_IDHmut-Unnamed_65
Caption: with pathways in G2–M checkpoint, E2F and MYC targets, and inflammatory/cytokine responses (Fig. 7B; **Supplementary Table S1**)  Gene set enrichment analysis  Click here for additional data file
Genes (10): ACADVL APP HSPA8 HSPD1 HUS1 ILF2 KIF11 NAPA NHP2 NT5C3A

Column: crc-22-0397-s02.xlsx-Hypermethylated_DDCSvCS_IDHmut-Unnamed_66
Caption: with pathways in G2–M checkpoint, E2F and MYC targets, and inflammatory/cytokine responses (Fig. 7B; **Supplementary Table S1**)  Gene set enrichment analysis  Click here for additional data file
Genes (10): ARFGAP1 BIRC5 FAS GMPR2 HSPE1 ILF3 IMPDH2 KIF22 NDUFS7 ZW10

Column: crc-22-0397-s02.xlsx-Hypermethylated_DDCSvCS_IDHmut-Unnamed_67
Caption: with pathways in G2–M checkpoint, E2F and MYC targets, and inflammatory/cytokine responses (Fig. 7B; **Supplementary Table S1**)  Gene set enrichment analysis  Click here for additional data file
Genes (10): ARHGAP5 COPB2 EXOC2 HUS1 IDH1 ITGB4 KARS1 KIF22 LDHA PDE4B

Column: crc-22-0397-s02.xlsx-Hypermethylated_DDCSvCS_IDHmut-Unnamed_68
Caption: with pathways in G2–M checkpoint, E2F and MYC targets, and inflammatory/cytokine responses (Fig. 7B; **Supplementary Table S1**)  Gene set enrichment analysis  Click here for additional data file
Genes (10): ARHGDIA DCP1A IDI1 ILF3 JAG2 KPNA2 KPNB1 MDH1 PDE6G VAMP3

Column: crc-22-0397-s02.xlsx-Hypermethylated_DDCSvCS_IDHmut-Unnamed_69
Caption: with pathways in G2–M checkpoint, E2F and MYC targets, and inflammatory/cytokine responses (Fig. 7B; **Supplementary Table S1**)  Gene set enrichment analysis  Click here for additional data file
Genes (10): DNAJC3 IFRD1 INCENP JUN KPNA2 LLGL1 MDH2 NELFCD SCAMP1 STMN1

Column: crc-22-0397-s02.xlsx-Hypermethylated_DDCSvCS_IDHmut-Unnamed_70
Caption: with pathways in G2–M checkpoint, E2F and MYC targets, and inflammatory/cytokine responses (Fig. 7B; **Supplementary Table S1**)  Gene set enrichment analysis  Click here for additional data file
Genes (10): ALDH6A1 CD82 EXOSC5 INSIG1 KIF5B LBR LDHA LMNB1 NUDT9 VPS4B

Column: crc-22-0397-s02.xlsx-Hypermethylated_DDCSvCS_IDHmut-Unnamed_71
Caption: with pathways in G2–M checkpoint, E2F and MYC targets, and inflammatory/cytokine responses (Fig. 7B; **Supplementary Table S1**)  Gene set enrichment analysis  Click here for additional data file
Genes (10): CNOT6 GOSR2 ITGB2 KIF11 LMNB1 MAD2L1 MAP3K11 NDUFA2 POLB VWA5A

Column: crc-22-0397-s02.xlsx-Hypermethylated_DDCSvCS_IDHmut-Unnamed_72
Caption: with pathways in G2–M checkpoint, E2F and MYC targets, and inflammatory/cytokine responses (Fig. 7B; **Supplementary Table S1**)  Gene set enrichment analysis  Click here for additional data file
Genes (10): ALDH18A1 CD63 KIF22 LDHA MAD2L1 MCM2 MXD1 MYH10 NDUFA3 POLD1

Column: crc-22-0397-s02.xlsx-Hypermethylated_DDCSvCS_IDHmut-Unnamed_73
Caption: with pathways in G2–M checkpoint, E2F and MYC targets, and inflammatory/cytokine responses (Fig. 7B; **Supplementary Table S1**)  Gene set enrichment analysis  Click here for additional data file
Genes (10): COXFA4 KPNB1 LDLR MCM2 MCM4 MDM2 MYO1E POLH SEC24D SRPRB

Column: crc-22-0397-s02.xlsx-Hypermethylated_DDCSvCS_IDHmut-Unnamed_74
Caption: with pathways in G2–M checkpoint, E2F and MYC targets, and inflammatory/cytokine responses (Fig. 7B; **Supplementary Table S1**)  Gene set enrichment analysis  Click here for additional data file
Genes (9): ATF3 FADS1 KPNA2 MCM3 MCM5 MYO9B NDUFA5 POLR2A SPCS3

Column: crc-22-0397-s02.xlsx-Hypermethylated_DDCSvCS_IDHmut-Unnamed_75
Caption: with pathways in G2–M checkpoint, E2F and MYC targets, and inflammatory/cytokine responses (Fig. 7B; **Supplementary Table S1**)  Gene set enrichment analysis  Click here for additional data file
Genes (9): KMT5A LTA4H MCM4 MCM6 NCK1 NDUFA6 NHLH2 POLR2C RPS14

Column: crc-22-0397-s02.xlsx-Hypermethylated_DDCSvCS_IDHmut-Unnamed_76
Caption: with pathways in G2–M checkpoint, E2F and MYC targets, and inflammatory/cytokine responses (Fig. 7B; **Supplementary Table S1**)  Gene set enrichment analysis  Click here for additional data file
Genes (9): MCM2 MCM5 MCM7 NDUFA7 NEK2 NINJ1 POLR2D SHC1 STMN1

Column: crc-22-0397-s02.xlsx-Hypermethylated_DDCSvCS_IDHmut-Unnamed_77
Caption: with pathways in G2–M checkpoint, E2F and MYC targets, and inflammatory/cytokine responses (Fig. 7B; **Supplementary Table S1**)  Gene set enrichment analysis  Click here for additional data file
Genes (9): LBR MCM4 MCM6 MYC NABP1 NDUFA9 NF1 NOTCH1 POLR2E

Column: crc-22-0397-s02.xlsx-Hypermethylated_DDCSvCS_IDHmut-Unnamed_78
Caption: with pathways in G2–M checkpoint, E2F and MYC targets, and inflammatory/cytokine responses (Fig. 7B; **Supplementary Table S1**)  Gene set enrichment analysis  Click here for additional data file
Genes (9): ASNS LIG3 MCM7 NCBP1 NDUFAB1 NOTCH2 POLR2F SLC30A5 WRAP73

Column: crc-22-0397-s02.xlsx-Hypermethylated_DDCSvCS_IDHmut-Unnamed_79
Caption: with pathways in G2–M checkpoint, E2F and MYC targets, and inflammatory/cytokine responses (Fig. 7B; **Supplementary Table S1**)  Gene set enrichment analysis  Click here for additional data file
Genes (9): DEF6 LMNB1 MKI67 MTHFD2L NDUFAB1 NDUFB1 NUMA1 POLR2G SRPRA

Column: crc-22-0397-s02.xlsx-Hypermethylated_DDCSvCS_IDHmut-Unnamed_80
Caption: with pathways in G2–M checkpoint, E2F and MYC targets, and inflammatory/cytokine responses (Fig. 7B; **Supplementary Table S1**)  Gene set enrichment analysis  Click here for additional data file
Genes (9): ACLY MAD2L1 MLH1 NDUFB2 NME1 PAFAH1B1 POLR2H SSR1 TPRKB

Column: crc-22-0397-s02.xlsx-Hypermethylated_DDCSvCS_IDHmut-Unnamed_81
Caption: with pathways in G2–M checkpoint, E2F and MYC targets, and inflammatory/cytokine responses (Fig. 7B; **Supplementary Table S1**)  Gene set enrichment analysis  Click here for additional data file
Genes (9): GEMIN4 MRE11 NDUFB3 NFIL3 NPM1 POLR2I RPS27L SMAD3 TARS1

Column: crc-22-0397-s02.xlsx-Hypermethylated_DDCSvCS_IDHmut-Unnamed_82
Caption: with pathways in G2–M checkpoint, E2F and MYC targets, and inflammatory/cytokine responses (Fig. 7B; **Supplementary Table S1**)  Gene set enrichment analysis  Click here for additional data file
Genes (9): HSP90B1 MCM2 MSH2 NDUFB4 NFKBIB ORC2 PCM1 PCNA POLR2K

Column: crc-22-0397-s02.xlsx-Hypermethylated_DDCSvCS_IDHmut-Unnamed_83
Caption: with pathways in G2–M checkpoint, E2F and MYC targets, and inflammatory/cytokine responses (Fig. 7B; **Supplementary Table S1**)  Gene set enrichment analysis  Click here for additional data file
Genes (9): DCXR DGCR8 MCM3 MYBL2 NDUFB7 NFYC PA2G4 PCNT VEGFA

Column: crc-22-0397-s02.xlsx-Hypermethylated_DDCSvCS_IDHmut-Unnamed_84
Caption: with pathways in G2–M checkpoint, E2F and MYC targets, and inflammatory/cytokine responses (Fig. 7B; **Supplementary Table S1**)  Gene set enrichment analysis  Click here for additional data file
Genes (9): BRF2 IER5 MCM5 MYC NDUFC1 NMT1 PCBP1 TUBD1 WFS1

Column: crc-22-0397-s02.xlsx-Hypermethylated_DDCSvCS_IDHmut-Unnamed_85
Caption: with pathways in G2–M checkpoint, E2F and MYC targets, and inflammatory/cytokine responses (Fig. 7B; **Supplementary Table S1**)  Gene set enrichment analysis  Click here for additional data file
Genes (9): HDDC2 IP6K2 MCM6 NASP NDUFC2 NIN PNP PRIM1 XBP1

Column: crc-22-0397-s02.xlsx-Hypermethylated_DDCSvCS_IDHmut-Unnamed_86
Caption: with pathways in G2–M checkpoint, E2F and MYC targets, and inflammatory/cytokine responses (Fig. 7B; **Supplementary Table S1**)  Gene set enrichment analysis  Click here for additional data file
Genes (9): ATP2A2 MEIS1 NBN NDUFS1 NUSAP1 PCNA POLE4 TRIAP1 YWHAZ
